Gene lists read by software from the paper's tables and supplementary files (Rummagene). Names were converted to human gene symbols, whatever the organism studied; row order is not kept.

Genes (10): AGPAT2, BCLAF1, FBXW10, MRGPRX3, PCDHGB4, RFPL1, TARM1, TPSG1, ZNF730, ZNRF2
Column: MGG3-7-e605.nxml--Gene_name
Caption: In the autosomal recessive gene analysis (Figure **4**)  Sixteen candidate autosomal recessive genes where at least two CRC cases had homozygous or possible compound heterozygous variants and none in the breast cancer cohort that we used as a comparison groupATP10BPKHD1PTPRQUGGT2MYH13TFF3PCDHGB4BCLAF1ZNRF2AGPAT2MRGPRX3TPSG1FBXW10ZNF730TARM1RFPL1

Genes (2024): A2M, A2ML1, AAK1, AASS, ABCA12, ABCA13, ABCA2, ABCB11, ABCB4, ABCB8, ABCC11, ABCC12, ABCC3, ABCC8, ABCD3, ABLIM3, ABR, ABRACL, ABTB2, ACACA, ACACB, ACAD10, ACAN, ACER2, ACLY, ACOX3, ACOXL, ACSL1, ACSM2A, ACTG2, ACTL7B, ACTL9, ACTN1, ACTN4, ACVR1C, ADA2, ADAM23, ADAM33, ADAMTS14, ADAMTS18, ADAMTS5, ADAMTS7, ADAMTSL1, ADAMTSL3, ADAP2, ADCY6, ADD1, ADGRA2, ADGRB1, ADGRB2, ADGRB3, ADGRE3, ADGRG4, ADGRL3, ADGRV1, ADIRF, ADNP, ADNP2, ADRM1, ADSL, ADSS1, AEBP1, AFG3L2, AFM, AGA, AGAP1, AGFG1, AGRN, AGTPBP1, AHCYL2, AHDC1, AIFM3, AK7, AK8, AK9, AKAP12, AKAP5, AKAP6, AKAP9, AKNA, ALAS1, ALDH1A1, ALDH7A1, ALDOB, ALG10B, ALK, ALKBH8, ALMS1, ALOX12B, ALPG, ALPI, ALX3, AMH, AMPD1, AMPD2, ANAPC5, ANGPTL1, ANK2, ANK3, ANKRD11, ANKRD27, ANKRD33, ANKRD42, ANKRD49, ANKRD55, ANPEP, AOC3, AOPEP, AP1B1, AP1G1, AP1S3, AP2A2, APC2, APCDD1, APCDD1L, APEX1, APLN, APOA1, APOBEC3F, AQP9, ARFGAP3, ARFRP1, ARHGAP4, ARHGAP5, ARHGAP6, ARHGDIG, ARHGEF19, ARHGEF2, ARHGEF28, ARHGEF4, ARID1B, ARID4B, ARID5A, ARL8A, ARMC3, ARMC5, ARMC6, ARSK, ASB14, ASB16, ASB18, ASCC3, ASCL4, ASPH, ASTN1, ASZ1, ATAD2, ATAD5, ATF6B, ATG2B, ATG9A, ATP10B, ATP11A, ATP13A1, ATP13A2, ATP13A3, ATP1A1, ATP2B4, ATP4A, ATP5F1A, ATP5MK, ATP6V1B1, ATP6V1B2, ATP6V1E1, ATP6V1G3, ATP7B, ATP9A, ATP9B, ATPAF1, ATPAF2, ATR, ATRN, AURKB, AZIN2, B3GALT2, B4GALNT3, B4GALNT4, B4GALT4, B9D1, BAIAP2L1, BAIAP3, BAX, BAZ2A, BBC3, BCAR3, BCL6B, BCL9, BCOR, BCORL1, BDP1, BEND4, BICC1, BICD1, BICRAL, BIRC2, BLTP1, BLTP2, BLTP3A, BLVRB, BMP2K, BMP6, BMPR1A, BMPR1B, BOD1L1, BRAT1, BRD4, BRF1, BRI3BP, BRSK1, BRSK2, BRWD3, BSDC1, BTBD1, BTBD2, BTLA, BTN1A1, BUD13, C11orf24, C11orf68, C12orf71, C1QTNF9, C22orf15, C2CD2, C2CD3, C2orf42, C5, C5AR2, C7, C8orf76, CABLES2, CACNA1A, CACNA1E, CACNA1F, CACNA1H, CACNA1S, CADPS2, CALD1, CALHM4, CALR, CAND2, CANT1, CAPN10, CAPN13, CAPN15, CAPN7, CAPNS2, CARD14, CARD18, CARMIL3, CASR, CASTOR1, CAT, CAVIN2, CBARP, CBL, CBLB, CBR3, CBR4, CBY1, CC2D2A, CCAR1, CCDC148, CCDC191, CCDC61, CCDC8, CCDC80, CCDC88A, CCDC88C, CCDC97, CCNI, CCNL2, CCNO, CCR5, CCSER1, CCT2, CD14, CD1D, CD209, CD53, CD82, CD93, CDAN1, CDC14A, CDC20, CDCA2, CDCA7L, CDCA8, CDH10, CDH11, CDH23, CDH24, CDH5, CDHR2, CDK17, CDKN2B, CDON, CDV3, CEACAM16, CEL, CELA2A, CEP152, CEP162, CEP164, CEP290, CEP350, CEP41, CEP55, CEP97, CFAP263, CFAP410, CFAP43, CFAP46, CFAP65, CFAP77, CFAP91, CFB, CFD, CFTR, CGAS, CGN, CGNL1, CHAC2, CHAF1B, CHAT, CHD5, CHD8, CHPF2, CHRD, CHRNA3, CHRNB2, CHRND, CHRNG, CHST4, CHST5, CIB4, CIITA, CILP, CIMAP1C, CIMIP2A, CIMIP7, CIRBP, CIRSR, CKAP5, CKMT1B, CLCN1, CLCN5, CLDN11, CLDN15, CLDN23, CLDND1, CLEC16A, CLPP, CLSTN3, CLTCL1, CLUH, CLYBL, CMTM3, CMTR2, CNDP1, CNOT10, CNOT12, CNOT2, CNPY3, CNTD1, CNTF, CNTN2, CNTN5, CNTNAP4, CNTRL, COG2, COG3, COG5, COL11A2, COL1A1, COL25A1, COL4A6, COL5A1, COL6A1, COL6A3, COL8A1, COL8A2, COLGALT1, COLGALT2, COMMD9, COMTD1, COQ7, COQ9, CP, CPEB2, CPLANE1, CPNE7, CPSF2, CPSF7, CPVL, CRACD, CRACR2A, CRAT, CRB1, CRB2, CREB3, CREBRF, CREG2, CRHR1, CRIP2, CRISPLD1, CRISPLD2, CROCC, CROT, CRPPA, CRTC1, CRYL1, CSF2RA, CSKMT, CSMD3, CSN2, CSRNP1, CSTF2T, CTDP1, CTNNA3, CTNND1, CTNS, CTPS1, CTRB1, CTTNBP2, CTTNBP2NL, CTU1, CTU2, CUBN, CUTA, CUX1, CWC22, CXCL9, CYB5R3, CYFIP2, CYP11A1, CYP11B2, CYP26B1, CYP2A13, CYP2B6, CYP2J2, CYP2R1, CYP2U1, CYP4A22, CYP4F2, CYP4F22, CYP4V2, CYTH4, DAB2IP, DAP3, DAPK1, DAPK3, DBNDD2, DCAF13, DCAKD, DCC, DCHS1, DCK, DCLK1, DCLRE1B, DCST1, DDN, DDR1, DDR2, DDX47, DDX49, DDX52, DEFB135, DEGS1, DENND2A, DENND2D, DES, DGCR2, DGKQ, DGLUCY, DHX32, DHX33, DHX57, DHX8, DIDO1, DIP2A, DIP2B, DIS3, DIS3L, DISC1, DISP3, DLD, DLEC1, DLG5, DLGAP4, DLGAP5, DLX5, DMAC2, DMAP1, DMC1, DMPK, DMXL1, DNAAF10, DNAAF11, DNAAF3, DNAH2, DNAH5, DNAH6, DNAH8, DNAH9, DNAJA2, DNAJB2, DNAJB6, DNAJC13, DNAJC16, DNAJC6, DNAJC8, DNHD1, DNM3, DNMT1, DOCK4, DOCK6, DOCK8, DOK2, DOP1B, DOT1L, DPH2, DPPA4, DQX1, DRD5, DROSHA, DRP2, DSCAM, DSCC1, DSEL, DSP, DST, DTNA, DTX2, DTX4, DUOX1, DUOX2, DUOXA1, DUS2, DUSP14, DUSP16, DUSP18, DUSP28, DVL3, DXO, DYNC2I1, DYSF, E2F6, EBF3, ECM2, ECPAS, ECT2L, EEF1D, EFR3A, EFS, EFTUD2, EGFL7, EGFL8, EHD2, EHMT1, EHMT2, EIF2AK3, EIF2B4, EIF3B, EIF4B, EIF4G1, ELAC1, ELAPOR2, ELL, ELMOD2, ELP1, EMID1, EMILIN1, ENPP3, EP400, EPAS1, EPG5, EPHA2, EPHA3, EPHA6, EPHB4, EPPK1, EPS8, EPS8L2, ERCC4, ERCC6L2, ERICH6, ERMN, ESAM, ESPNL, ESYT1, ESYT2, EVA1C, EVC, EVPLL, EXD3, EXOC3L4, EXOC6, EXTL1, EZH1, F11, F13A1, F2, FABP3, FAM131A, FAM131B, FAM131C, FAM186B, FAM216B, FAM217A, FAM229B, FAM24A, FAM91A1, FANCF, FASTK, FAT1, FAT3, FAT4, FBLN1, FBLN7, FBN3, FBP1, FBXL4, FBXO16, FCAMR, FCF1, FCHO2, FCRL5, FERMT1, FGD3, FGD5, FGD6, FGFBP1, FGFBP3, FGGY, FHOD3, FICD, FKBP6, FLAD1, FLNC, FLT1, FMNL3, FMO1, FMO4, FMOD, FMR1, FN3K, FNBP1, FNIP1, FOCAD, FOXRED2, FRAS1, FREM2, FRK, FRMPD1, FRYL, FSCN2, FSIP2, FSTL3, FUBP3, FURIN, FYCO1, FZD4, G6PC3, GAB2, GABBR2, GABRA1, GABRD, GABRR2, GADL1, GAK, GAL3ST3, GALNT13, GALNT14, GALNT16, GALNT18, GAMT, GAN, GAPDHS, GAS2L1, GATAD2A, GATD3, GBF1, GCFC2, GCG, GCHFR, GCN1, GDAP1L1, GEMIN5, GFM2, GGN, GH1, GHRHR, GID8, GIMAP8, GIT2, GJA3, GJA8, GK, GLB1, GLB1L, GLDC, GLDN, GLIPR1, GLUL, GM2A, GMCL1, GNA15, GNB3, GNPAT, GNRH2, GOLGA1, GOLGB1, GON4L, GP6, GPAT4, GPATCH2, GPATCH2L, GPBP1L1, GPC3, GPD1L, GPER1, GPHN, GPN2, GPR101, GPR137, GPR146, GPR148, GPR153, GPR161, GPR162, GPR171, GPR176, GPR179, GPR25, GPR39, GPR50, GPR83, GPR85, GPRC5C, GPX7, GRAMD1B, GREB1, GRIA1, GRID2IP, GRIK2, GRIN2A, GRIN2B, GRIN2C, GRIN3B, GRM1, GRM6, GRXCR2, GSR, GSTM4, GSX2, GTF2H4, GTF2I, GTF2IRD1, GTF3C1, HACL1, HADHA, HAO1, HARS1, HCAR3, HCN4, HDAC4, HDAC7, HDC, HECTD2, HECTD3, HERC1, HERC2, HERC5, HERPUD2, HEXB, HEXD, HHIPL1, HIF3A, HIPK4, HIVEP3, HMCN1, HNF4G, HNRNPA0, HNRNPL, HOXA7, HOXB5, HOXD11, HOXD9, HPD, HRH2, HROB, HS3ST4, HSD17B13, HSD3B2, HSF1, HSF2, HSPA6, HSPG2, HTR1E, HTR4, HTT, HUWE1, HYAL3, ICA1, ICOSLG, IFIH1, IFNA17, IFNGR2, IFT74, IGFLR1, IGFN1, IGHMBP2, IGSF10, IGSF11, IGSF9, IKBKE, IKZF3, IL16, IL17RD, IL22RA1, IL27RA, IMPG2, INKA2, INPP4A, INPP5B, INSL6, INSRR, INSYN1, INTS1, INTS14, INTS2, INTS3, IQGAP2, IQGAP3, ISL2, ISOC2, ISYNA1, ITGAM, ITGAX, ITGB8, ITIH1, ITIH3, ITIH6, ITPK1, ITPKC, ITPR3, ITPRIP, JADE3, JAG2, JAKMIP3, JDP2, JMJD6, JPH2, KBTBD13, KCNA6, KCNC1, KCNG2, KCNH1, KCNJ11, KCNK5, KCNK7, KCNN2, KCNT1, KCNV2, KCTD13, KCTD8, KDF1, KDM4E, KDM5A, KDM5B, KDM7A, KDR, KDSR, KEL, KHDC4, KIAA0753, KIAA1143, KIAA1217, KIAA1549L, KIAA1958, KIDINS220, KIF13B, KIF1C, KIF21B, KIF23, KIF25, KIF26B, KIF4A, KIFC3, KLC1, KLC3, KLHDC4, KLHL12, KLHL13, KLHL25, KLHL30, KLHL31, KLHL8, KLK11, KMT2A, KMT2D, KNDC1, KNTC1, KREMEN1, KRT1, KRT15, KRT24, KRT28, KRT40, KRT76, KRT81, KRT82, KRT9, KRTAP1-1, KRTAP10-4, KRTAP2-4, KTN1, LAMA4, LAMB1, LAMB3, LAMC1, LAMC2, LAMC3, LANCL3, LARGE1, LARS1, LCA5, LCP2, LDHAL6B, LDLRAD2, LEFTY1, LHPP, LHX3, LHX5, LIG3, LIM2, LIMD1, LINGO4, LIPE, LIPN, LMBR1, LMBRD1, LMTK1, LNX2, LOXL2, LPCAT1, LRCH4, LRG1, LRIG3, LRIT2, LRP1, LRP2BP, LRPPRC, LRRC1, LRRC14, LRRC17, LRRC19, LRRC71, LRRC74A, LRRC8B, LRRC8C, LRRK2, LSG1, LSM8, LSS, LURAP1L, LUZP1, LYPD1, LZTS3, MAD1L1, MADCAM1, MAGI1, MAGI2, MAGI3, MAN2B1, MAP1A, MAP2K3, MAP2K7, MAP3K1, MAP3K11, MAP3K4, MAP4K2, MAP7D2, MAPK8IP3, MAPRE1, MASP2, MAST4, MATN1, MBTPS1, MCCC1, MCF2L, MCM2, MCTP2, MDGA1, MDM2, MED13L, MED23, MED26, MEGF6, MEI1, MEP1A, MEPCE, MET, METAP1D, METAP2, METTL13, METTL21A, METTL3, MFGE8, MFN2, MGA, MGAT4C, MGRN1, MIA2, MIB2, MICAL2, MICAL3, MIEF2, MIER3, MINDY4, MINK1, MIOX, MISP, MITF, MIX23, MLXIPL, MMAA, MME, MMP28, MOB3C, MOCOS, MOCS1, MOXD1, MPC1, MPO, MPP1, MPP4, MPV17L2, MRAP2, MRGPRX4, MRI1, MROH2A, MRPL30, MRPL45, MRPL52, MRPS26, MRPS30, MRPS33, MS4A14, MSH2, MSRA, MSTO1, MTCL2, MTG2, MTHFD1, MTHFSD, MTMR11, MTMR3, MTREX, MTSS1, MUC1, MUC6, MUSK, MVK, MVP, MXRA5, MYBBP1A, MYBPC2, MYBPC3, MYBPH, MYCBP2, MYH10, MYH13, MYH15, MYH4, MYH6, MYH7B, MYH8, MYH9, MYL1, MYLK2, MYLK3, MYO18B, MYO1G, MYO5B, MYO6, MYO7A, MYO7B, MYO9B, MYOF, MYOM1, MYOT, MYSM1, MZF1, NABP1, NACA, NACAD, NADSYN1, NAGLU, NAGPA, NANOG, NANOS2, NAPRT, NAPSA, NARS2, NAV3, NBEA, NBEAL2, NBPF10, NCEH1, NDRG2, NDUFA9, NEB, NECAP2, NECTIN2, NEK10, NEK8, NEK9, NEO1, NF1, NFE2, NFIC, NFX1, NHS, NID1, NIN, NKAIN1, NKD1, NKX3-2, NLGN2, NLRP14, NLRP2, NLRX1, NMNAT3, NOA1, NOB1, NOD2, NOL11, NOL6, NOP2, NOP53, NOP56, NOS3, NOTCH3, NOTCH4, NOX4, NOX5, NPAS3, NPC1L1, NPHP4, NPHS1, NPL, NPR2, NPRL2, NR0B1, NR1I2, NR2C1, NR2C2, NRBP2, NRG2, NRIP1, NRP2, NRXN1, NSA2, NSD3, NTSR1, NUCB1, NUDT12, NUDT13, NUMA1, NUMB, NUP133, NUP188, NUP205, NUP210, NUP210L, NWD1, NXPE3, NYAP2, OAS3, OASL, OBP2A, OBSCN, ODAD3, ODF2, OGA, OGFOD1, OGFOD2, OIP5, OLFML2B, OPLAH, OPRL1, OR10A2, OR10G3, OR10G7, OR10H1, OR10W1, OR12D3, OR13C9, OR1B1, OR1S1, OR2D2, OR2J2, OR2M7, OR2W3, OR3A3, OR4A16, OR51A4, OR51F2, OR51G1, OR52J3, OR5I1, OR5K4, OR5P2, OR6A2, OR6B2, OR6C6, OR6C75, OR8B8, OR9G4, ORC1, ORC4, ORC5, OSBPL6, OSER1, OSGEP, OSMR, OSTF1, OTOF, OTOP3, OTUD7A, OXA1L, P2RX7, P2RY6, P4HB, PAAF1, PABPC1, PABPC3, PACC1, PACSIN3, PADI4, PAF1, PAH, PAICS, PAK4, PAK5, PALD1, PAN3, PAPPA2, PAQR5, PARD3, PARL, PARPBP, PARVA, PARVG, PAX7, PBX1, PCBD1, PCBP3, PCDH1, PCDHA11, PCDHA12, PCDHA5, PCDHA8, PCDHB13, PCDHB15, PCDHB5, PCDHGA11, PCDHGA2, PCDHGA9, PCK2, PCMT1, PCNT, PCSK5, PCYOX1L, PCYT2, PDC, PDE12, PDE3A, PDE6A, PDF, PDIA2, PDIA5, PDILT, PDK4, PDP2, PDX1, PEAR1, PECR, PEMT, PEPD, PFAS, PFKP, PGAP2, PGCKA1, PGGHG, PGK1, PGM1, PHACTR3, PHAX, PHETA1, PHETA2, PHF2, PHF20L1, PHF3, PHLDB1, PHLPP2, PHTF1, PHYHD1, PI4KA, PI4KB, PIGA, PIGK, PIPOX, PITX3, PIWIL2, PKD1, PKD2, PKHD1, PKHD1L1, PKIG, PKP2, PKP4, PLA2G1B, PLA2G4D, PLA2G4E, PLA2G7, PLA2R1, PLCB1, PLCH1, PLCL1, PLD1, PLD3, PLEC, PLEKHA2, PLEKHA7, PLEKHG2, PLEKHH2, PLIN5, PLK1, PLK2, PLOD2, PLPPR1, PLPPR4, PLSCR4, PLXNA1, PLXNA2, PLXNA4, PLXNB1, PLXNB2, PM20D2, PMEPA1, PNKP, PNLIPRP3, PNN, PNPLA1, POLA1, POLD2, POLE2, POLG, POLL, POLN, POLQ, POMP, POPDC1, PPA1, PPARGC1A, PPARGC1B, PPAT, PPEF2, PPFIBP2, PPIG, PPL, PPM1B, PPM1D, PPM1J, PPM1M, PPM1N, PPP1R10, PPP1R18, PPP1R9A, PPP4R1, PPP5C, PPP6C, PRC1, PRDM16, PRDM9, PRKRIP1, PROC, PROK2, PROSER1, PROSER2, PRPF18, PRR14L, PRR35, PRRC2A, PRRC2B, PRSS16, PRSS36, PRSS53, PRX, PSD2, PSD3, PSIP1, PSMB4, PSMD11, PSMD3, PSTPIP1, PTCD3, PTCH1, PTCH2, PTCHD3, PTCHD4, PTGES2, PTGFRN, PTH1R, PTPN1, PTPN13, PTPN3, PTPRB, PTPRCAP, PTPRF, PTPRN, PTPRN2, PUS7L, PUSL1, PXDN, PXDNL, PYGM, PZP, QRICH2, R3HDM2, RAB39A, RAB4B, RABEP1, RABGAP1, RAD54L2, RANBP10, RANBP2, RANBP3L, RARS1, RARS2, RASA3, RASA4B, RASAL3, RASGEF1B, RASGRF2, RASGRP1, RASGRP2, RASGRP3, RASGRP4, RASIP1, RAVER1, RBCK1, RBL2, RBM11, RBM14, RBM15B, RBM19, RBM27, RBM42, RC3H1, RCAN1, RDH14, RDH16, RECK, RELN, RERE, RFC1, RFC5, RFT1, RFX4, RGMB, RGS12, RGS22, RGS9BP, RHBDF2, RHBDL1, RHCE, RHPN1, RHPN2, RIC1, RILPL1, RIMKLA, RIN1, RINT1, RIPK3, RIPOR1, RMND1, RNF123, RNF157, RNF180, RNF185, RNF207, RNF213, RNF31, RNF43, RNF44, RNFT2, RNH1, RNPC3, ROBO1, RORB, ROS1, RPAP1, RPE65, RPH3AL, RPIA, RPL3, RPN1, RPP25, RPP40, RPS6KA2, RPUSD1, RSBN1L, RSPH3, RSPH4A, RSPO1, RTN2, RTN4, RTN4RL2, RUNX1T1, RUVBL1, RXFP3, RYR1, RYR2, RYR3, SACK1F, SACK1H, SACS, SAFB2, SARDH, SARS2, SASH1, SAYSD1, SBF1, SBF2, SBNO2, SBSN, SCAF11, SCAF8, SCD, SCFD1, SCGB1A1, SCML4, SCN10A, SCN1A, SCN3A, SCN4A, SCN7A, SCN8A, SCNN1G, SCUBE1, SDK1, SEC14L2, SEC14L5, SEC23B, SEC63, SEMA4G, SENP5, SEPTIN14, SEPTIN8, SERINC2, SESN2, SETD5, SF3A1, SFMBT2, SGPP2, SGSM2, SH2B1, SH3BP4, SH3BP5, SH3PXD2A, SH3PXD2B, SH3RF2, SHANK1, SHCBP1L, SHISA5, SHPRH, SHROOM1, SIGLEC8, SIM2, SIN3A, SIN3B, SIPA1, SIPA1L3, SIRAL1, SKIC2, SLAIN1, SLC10A6, SLC12A4, SLC12A8, SLC17A4, SLC1A5, SLC1A7, SLC22A12, SLC22A24, SLC23A2, SLC25A12, SLC25A41, SLC25A45, SLC25A6, SLC26A4, SLC2A1, SLC2A11, SLC2A12, SLC2A3, SLC2A8, SLC30A1, SLC30A6, SLC34A3, SLC35C1, SLC38A10, SLC40A1, SLC41A1, SLC43A3, SLC44A4, SLC44A5, SLC5A12, SLC5A2, SLC6A12, SLC6A13, SLC6A19, SLC6A2, SLC6A9, SLC75A1, SLC7A13, SLC7A2, SLC7A8, SLC7A9, SLC8A3, SLC9A3, SLC9A8, SLC9C1, SLC9D1, SLCO1B3, SLCO2A1, SLCO3A1, SLF2, SLIT3, SLX4, SMAD6, SMARCAL1, SMARCC2, SMC1B, SMCHD1, SMCR8, SMG1, SMG5, SMO, SMPD3, SMTN, SMUG1, SNAI3, SNAP91, SNCAIP, SNF8, SNIP1, SNRNP70, SNTB1, SNUPN, SNX19, SNX21, SNX27, SNX32, SOCS5, SORCS1, SORCS2, SOSTDC1, SOX6, SP140L, SPARC, SPATA13, SPATA19, SPATA46, SPATA9, SPATS2L, SPEG, SPEN, SPHK1, SPHK2, SPHKAP, SPIN3, SPIRE2, SPMIP8, SPNS2, SPNS3, SPTA1, SPTBN1, SPTBN2, SPTBN5, SPTLC2, SRC, SRCIN1, SREBF2, SRMS, SRPK1, SRSF5, SS18L1, SSH3, SSR2, STAB1, STAB2, STAM, STARD8, STAT5A, STIP1, STK10, STK36, STRA8, STRAP, STT3B, STUM, STXBP4, SULT1A1, SUN1, SUPT20H, SUPT3H, SV2B, SVEP1, SYNE1, SYNE2, SYNPO2L, SYPL2, SYTL5, SZT2, TACC1, TAF15, TAF4, TAF5, TAF5L, TAGLN, TALDO1, TANK, TARS3, TASOR, TASOR2, TBC1D16, TBC1D21, TBC1D32, TBC1D4, TBC1D7, TBC1D8, TBCCD1, TBX1, TBX2, TBXT, TCAP, TCERG1, TCF19, TCOF1, TDRD3, TDRD7, TEC, TEKT4, TELO2, TENM3, TENM4, TERF2, TET2, TEX15, TFAP2C, TG, TGFB2, THBS1, THBS4, THEM4, THEMIS2, THSD4, TIAM2, TICAM1, TIGD5, TIMM50, TJP1, TK2, TLE2, TLL2, TLN2, TM2D3, TMC2, TMC3, TMCC2, TMCO6, TMEM106C, TMEM131L, TMEM134, TMEM143, TMEM163, TMEM190, TMEM198, TMEM200A, TMEM208, TMEM25, TMEM45B, TMIGD2, TMLHE, TMOD2, TMPRSS6, TMTC2, TNC, TNFRSF11B, TNFRSF18, TNFSF10, TNKS, TNRC6C, TNS1, TOGARAM1, TOGARAM2, TOP1MT, TOR1A, TP53BP2, TPD52, TPD52L2, TPGS1, TPM4, TRAFD1, TRANK1, TRAP1, TRAPPC11, TRAPPC14, TRDN, TRERF1, TRIM23, TRIM27, TRIM28, TRIM36, TRIM8, TRIO, TRIP10, TRIP11, TRMT2A, TRMT2B, TRPC4AP, TRPM3, TRPM4, TRPS1, TRPT1, TRRAP, TSGA10, TSHZ1, TSKS, TSLIG3B, TSPAN16, TSPYL2, TSR3, TTC17, TTC21B, TTC23L, TTC39A, TTC9B, TTLL10, TTN, TUBA3D, TUBA8, TULP4, TUT4, TXLNA, TXNDC16, TYRP1, UAP1L1, UBAP2, UBE3B, UBE3D, UBE4A, UBR3, UBR4, UBXN2B, UCN2, UFL1, UGGT2, UGT2A3, ULK2, UMOD, UNC13B, UNC45B, UNC5C, UNC93A, UROC1, USF1, USH2A, USHBP1, USP13, USP14, USP24, USP3, USP32, USP35, USP42, USP49, USP54, USP6NL, USP9X, UTP11, UTRN, VARS1, VARS2, VASN, VAX1, VAX2, VCAN, VCPKMT, VGLL4, VHL, VIM, VIRMA, VPS13A, VPS13B, VPS13C, VPS26A, VPS36, VPS37C, VPS8, VWA5B2, VWA8, VWCE, WAPL, WARS1, WDR18, WDR35, WDR37, WDR41, WDR59, WDR62, WDR73, WDR90, WDR91, WFIKKN2, WIPF3, WNK2, WWP2, XBP1, XIRP1, XKR9, XPNPEP3, XRCC1, YBX3, YEATS4, YLPM1, YOD1, YY2, ZBTB39, ZBTB4, ZC3H3, ZC3H4, ZC3HC1, ZCCHC2, ZDBF2, ZDHHC2, ZEB1, ZFAND4, ZFP62, ZFPM2, ZFTRAF1, ZFYVE26, ZHX1, ZHX2, ZMYND8, ZNF135, ZNF138, ZNF142, ZNF160, ZNF180, ZNF182, ZNF205, ZNF212, ZNF254, ZNF266, ZNF280D, ZNF284, ZNF302, ZNF318, ZNF334, ZNF335, ZNF337, ZNF366, ZNF384, ZNF423, ZNF445, ZNF45, ZNF462, ZNF471, ZNF500, ZNF503, ZNF512B, ZNF513, ZNF516, ZNF518B, ZNF528, ZNF555, ZNF569, ZNF571, ZNF578, ZNF583, ZNF608, ZNF613, ZNF623, ZNF627, ZNF628, ZNF646, ZNF648, ZNF655, ZNF662, ZNF669, ZNF679, ZNF691, ZNF70, ZNF708, ZNF714, ZNF730, ZNF776, ZNF782, ZNF786, ZNF805, ZNF81, ZNF827, ZNF837, ZNFX1, ZNHIT3, ZNRF3, ZPR1, ZSCAN2, ZSWIM5, ZWILCH, ZZEF1
Column: MGG3-7-e605-s002.xlsx-Supp_Table2_Missense_variants-Gene_Name
Caption: than expected, ExAC missense Z‐score > 3 (Lek et al., 2016), (Supporting Information, Table **S2**)  Click here for additional data file

Paper: PMC6503031
